Paper: PMC12239465
Source: Rummagene, which extracts columns of genes from supplementary tables. Genes are given as human symbols even where the study used another organism, and not in the table's order.

Column: 40001_2025_Article_2848.nxml-Table_6-Unnamed_0
Genes (19): ASXL1, BCOR, CBL, DDX41, DNMT3A, ETV6, EZH2, GATA2, NF1, NRAS, RUNX1, SETBP1, SF3B1, SRSF2, STAG2, TET2, TP53, U2AF1, ZRSR2

Column: 40001_2025_2848_MOESM1_ESM.docx-0-AKNRD26
Genes (8): BRCA1, DDX41, FLT3, IDH2, NF1, PPM1D, SH2B3, TERT

Column: 40001_2025_2848_MOESM1_ESM.docx-0-ASXL1
Genes (8): BRCA2, DKC1, GATA2, JAK2, NPM1, PTPN11, SRP72, TET2

Column: 40001_2025_2848_MOESM1_ESM.docx-0-ATG2B
Genes (8): CALR, DNMT3A, GFI1, KIT, NRAS, RUNX1, SRSF2, TP53

Column: 40001_2025_2848_MOESM1_ESM.docx-0-BCOR
Genes (8): CBL, ELANE, GSKIP, KMT2A, PDGFRA, SBDS, STAG2, U2AF1

Column: 40001_2025_2848_MOESM1_ESM.docx-0-BCORL1
Genes (8): CEBPA, ETV6, HAX1, KRAS, PHF6, SETBP1, STAT3, WT1

Column: 40001_2025_2848_MOESM1_ESM.docx-0-BLM
Genes (7): CSF3R, EZH2, IDH1, MPL, PIGA, SF3B1, ZRSR2
